Gene lists read by software from the paper's tables and supplementary files (Rummagene). Names were converted to human gene symbols, whatever the organism studied; row order is not kept.

Genes (31): NF1 HBA1 ATG7 SP3 CDK4 HBE1 ITGB3 MAP1LC3B TCEAL1 FLI1 ITGA2B THPO ZFPM1 ETS2 ELF2 CDK1 IRF7 ATG4C RUNX1 ATG4A GATA1 HNF4A GAPDH ATG5 KLF1 MPL ATG4D ATG4B HBB HIF1A NFE2
Column: 41419_2021_3499_MOESM9_ESM.docx-0-Gene_name
Caption: with 5× All-In-One RT MasterMix (Abmgood, Canada) kit. Quantitative RT-PCR was performed on a C**1**  supplemental table 1

Paper: PMC7904926
